Source: Rummagene, which extracts columns of genes from supplementary tables. Genes are given as human symbols even where the study used another organism, and not in the table's order.

Genes (107): NMRK2, MYO18A, JADE1, TPP1, KCNN1, PENK, COL1A1, TMEM62, PPM1M, GPR157, SLC16A9, VPS16, MYO18B, PGP, NPR3, NT5C1A, ANKRD9, CEBPD, MSH6, ACSBG2, MYBPH, HADHB, ST3GAL3, UBXN2A, NEK9, SGMS1, CERT1, HPS6, OSBP2, TPRA1, DUSP8, BMPR2, PTRHD1, TMEM183A, CALR, RGCC, HSPB1, TWF2, PNPLA2, FOS, GADD45B, FEM1C, PNPLA3, CISH, IDH3A, WIPI1, FGF18, SLC25A30, DDIT4, SIKE1, EEF2, DLD, SMPD1, MSI1, CHMP6, ISCU, NRIP1, VAMP1, MPP1, PTGES2, LACTBL1, RAB2A, CDH15, EHBP1, SLC7A5, GLUL, TBX18, POPDC1, CEP85, INSIG1, HADHA, TCEA3, RNGTT, SLC60A2, GRAMD4, FANCM, SESN1, FGF1, CCDC88C, TUBB, ULK1, DNAJB2, SGK1, TBC1D16, PDK2, ABCC5, TUBB4B, MKNK2, CYCS, BORCS5, CHAC1, GLS, ELN, ASB1, OCLN, EPB41, MCL1, BMP6, BCKDHB, ALKBH5, FEZ2, MAPT, RBM7, TULP4, EXOSC10, RRAS2, PRKAG3
Column: mmc2.xlsx-Sheet1-gene_name

Genes (336): CPQ, CPE, GPI, ULK1, CEBPD, MCL1, RAB2A, MATN2, TUBB, CYP3A5, CLIC5, FAM107B, CERT1, SLC47A2, DERA, FGF16, GALNT17, SLC27A1, LDB3, ACSBG2, EXOSC10, IDH3A, SGK1, BCKDHB, AMPD1, ACAA2, EIF4EBP1, ACOT9, PTGES2, NFIL3, MAPKAPK5, POSTN, DUSP1, CIMIP2A, MYO18A, ST3GAL3, KLHL40, TLL2, COL1A2, FRMD4B, TTLL12, NAPEPLD, LAPTM4B, EDIL3, CDS1, TUBB4B, GLUL, TNC, CCDC3, MRAS, EIF3E, PRDX3, EPB41L3, PLPPR4, NPR3, PRELID3A, PTGDS, ENTPD6, ISCU, ULK2, OCLN, FGF10, CEP57L1, ENTREP1, SH3KBP1, TWF2, FMOD, TRPC3, ENOX2, ST8SIA2, SMOX, RBM7, LOXHD1, DMGDH, HORMAD2, ASB1, BPGM, ANKRD1, CAMK1D, SPON2, KCNN1, FBP2, NUDT14, AGMO, COL1A1, TLN2, EEF2, COL5A2, ACSL1, FOS, GRAMD4, C6orf62, TOGARAM2, TBC1D16, POPDC1, MCM9, VAMP1, MT-CYB, PLA2G15, SGMS2, SGCZ, ABCC5, EPB41, TTLL9, SPARC, ACSS3, AQP4, NMRK2, PVALB, MYBPH, THBS2, IGF1, SLC38A4, AGTR1, CKMT2, LYSMD2, TULP4, TMEM62, MAPT, MTUS1, MYLK4, TP53INP2, HADHA, CDH15, PITPNM3, ROCK2, RFTN2, ODAD2, SLC25A30, PENK, CHAC1, CEP70, PTRHD1, EIF3A, RALY, TCEA3, SAT1, SV2C, SELENBP1, CENPF, RYR2, GNAO1, VPS13C, CYCS, SLC7A5, NFASC, ALDH1L2, LGSN, GALNT18, MYO18B, EFNB2, ALPK1, TUBA3E, NRN1, ACAD9, FANCM, MSI1, RGCC, INSIG1, UBE2N, RNGTT, NUP205, EIF3M, PFKFB3, MPP1, HSPB1, TPRA1, NRIP1, AMPD3, SGMS1, ELN, SLC41A3, PNPLA3, PON2, SEC61A2, ADK, ALKBH5, CTBS, BMP6, GRIK2, FADS2, FGF18, GANC, HPS5, RRAS2, PANK1, SESN1, MRPS26, EPHX2, PARP16, GCNT1, CSMD2, AGBL1, GPC4, AADAC, RPS20, ADAMTSL2, CNTN4, AOX1, DIAPH3, CHST9, KLHL1, PRKAG3, RERG, TUBA1C, CAPZA1, MSH6, CALCRL, CDH18, PDGFD, SLC47A1, PRR5L, GATM, MGP, CLIP4, NT5C1A, PDK4, DECR1, DDIT4, OSBP2, CISH, AGPAT2, ANKRD9, CALR, TENM2, CCND3, KLHL31, VPS16, CHMP6, DOK5, MYH7B, ETFA, WIPI1, ACADL, HSDL2, BMPR2, PSMA6, SIKE1, RAB3C, NELL1, PGP, GPR157, AIFM2, HOMER2, NAP1L1, TMOD1, DIXDC1, GABRB3, EHBP1, PPM1M, NEK9, KIF15, GTPBP4, LACTBL1, FREM2, PNPLA2, AHCY, GADL1, NDE1, COL3A1, CCDC88C, GLS, TBC1D9, TBX18, DLD, HPGD, SLC16A9, CERS6, ALB, EIF3L, RGN, SLIT2, CEP85, KLF15, SNCA, FAT3, GART, ZBTB16, JADE1, TTC29, MT-ND1, PAPSS2, SMOC2, NCAPG, PPFIBP2, HSP90AA1, CUL5, PHEX, SYNE2, CRYL1, IL17A, FBN3, SMPD1, FHIT, UBE2D1, CNTN5, PLA2R1, FEM1C, FEZ2, CTTNBP2, HADHB, TMEM183A, PDK2, TENT5C, BORCS5, BRSK2, CDKL5, SLC60A2, HPS6, NPC1, ADAMTS1, CRAT, XIRP1, MCTP1, G3BP1, UBXN2A, GDPD5, FGF1, DNAJB2, HGSNAT, UNC45B, SLC26A7, HECTD2, CAPZA2, USP24, DACH1, XDH, DUSP8, PDE8A, MKNK2, PLEKHG1, TPP1, MEGF10, GADD45B, TRIM63, PRPS2
Column: mmc6.xlsx-Sheet1-Unnamed_1

Genes (19): MYORG, IRS2, MYO9A, INSIG1, GHR, IGFBP4, IGFBP7, MYOD1, IGF2, MYBPH, MYO15A, MYF6, IRS1, MYO10, MYF5, INSIG2, INSR, MYOG, MYO18A
Column: mmc12.xlsx-Sheet1-gene_name

Paper: PMC11040168
